Source: Rummagene, which extracts columns of genes from supplementary tables. Genes are given as human symbols even where the study used another organism, and not in the table's order.

Genes (5): MT-ATP6, MT-ATP8, MT-CO1, MT-CO2, MT-CO3
Column: 12864_2015_1664_MOESM3_ESM.xlsx-Sheet1-Gene

Paper: PMC4464245
